Paper: PMC8322549
Gene lists read by software from the paper's tables and supplementary files (Rummagene). Names were converted to human gene symbols, whatever the organism studied; row order is not kept.

Column: medi-100-e26582.nxml--Gene_symbol
Caption: edges (Fig. 2). The top genes for PPI network connectivity assessment were identified (Table **4**)  Top 12 hub genes with higher degree of connectivitySTAT1GBP5OAS1CTNNB1GBP1OAS2PARP9IFI44XAF1SOCS3GBP4∗EPSTI1∗
Genes (12): GBP5, EPSTI1, SOCS3, STAT1, IFI44, OAS1, PARP9, GBP1, CTNNB1, GBP4, XAF1, OAS2
